Paper: PMC8168563
Gene lists read by software from the paper's tables and supplementary files (Rummagene). Names were converted to human gene symbols, whatever the organism studied; row order is not kept.

Column: supp_gad.348295.121_Supplemental_Table_S3.xlsx-Upstream_Regulators-Upstream_Regulator
Caption: Supplemental Material
Genes (98): KLF11 SMARCA4 NFATC1 SPI1 HOXA11 IKZF2 LMO2 TAF4 GATA6 ID2 HTT STAT1 RCOR1 STAT6 SIM1 PTF1A PDX1 EP300 EGR1 NEUROG1 IRF8 HIC1 EZH2 PRDM1 NOTCH1 ELF4 NFAT5 ATN1 NFKB1 SP1 JUNB CREB1 CREBBP NEUROD1 KLF4 STAT5A ID3 SOX2 HNF1B JUN CBX5 ZNF217 SMAD1 ZBTB16 ETV5 ERG MEF2C ASCL1 SOX9 STAT3 CEBPA HOXA3 CBFB NFKBIA STAT5B ZFP36L2 CTNNB1 SIRT1 RUNX2 REST CEBPE POU4F1 PPARGC1A GLI1 ARNT2 LDB1 IKZF1 HOXA10 GATA2 CEBPB SP7 MECP2 KLF2 NEUROG3 TWIST1 FEV SIN3A HDAC4 FOSB ISL1 IRF6 SNAI1 NKX2-1 BCL6 NKX3-1 ETS1 ZEB1 FOXA2 CEBPD SPDEF FOXO1 SP3 CDX2 TCF12 GLI2 EOMES SMAD4 FOS

Column: supp_gad.348295.121_Supplemental_Table_S2.xlsx-GSEA_ASCL1_ChIP_Targets-ASCL1_ChIP_Targets_Conserved_in_mose_SCLC_and_human_SCLC_Models
Caption: Supplemental Material
Genes (140): TTC39A TRIM3 SYT7 BAMBI LARGE2 SELENOW DLL4 SOX2 GFI1 CDH1 RAB17 BRSK2 RBPJ ZDHHC14 GADD45G BTBD17 CADM1 SYT13 CELF4 SPINT2 KCNH2 QSOX2 TOX3 SOX1 WFDC2 CALML3 PGBD5 TMEM45B SMPD3 GCA MYCL SHROOM3 ATP2A3 WWC1 LRP11 PROM1 JAG2 SYT1 EFHD2 MUC20 BRINP1 RGS7 CLDN3 INPPL1 KRT8 LFNG PKIB TBC1D8 CER1 NRXN1 ABTB3 ARL4A RASD1 ERO1B ICA1 EPB41 SHISA2 MYO5B DMPK DNER FBXW7 CHGA ITGB1 RET FAAH SCGB1A1 WSB2 RPH3AL GOLGA7B CXCL14 APLP2 SEM1 NOL4 HES1 NKX2-1 DTX1 DLL3 ID2 SERGEF MYO1D FOXJ1 CALCB TOX PGS1 CEP112 ELMO1 ALCAM ANKRD37 MAP7 RTN1 ASCL1 FOXA2 KCNC1 CXCR4 SACK1H CACNA1A HRH3 HS3ST6 SMOC2 FGF14 ST14 GRM2 ETS2 SEC14L1 INSM1 FUT1 ESPN DDC TMEM184A CELF3 GRP PTPRU BIK LY6H GNAO1 TMEM80 SLC35D3 RPTOR EXTL3 NUCB2 PTPRN2 CLIC6 ST8SIA3 CRY1 SCG3 ADAMTSL2 KLHL41 IGFBP5 DNAJC1 DPP6 ZNF706 RAB3B KRT18 SNAP25 TMEM181 SCG2 SKAP1 MAP6 FAM174A WSCD1

Column: supp_gad.348295.121_Supplemental_Table_S2.xlsx-GSEA_ASCL1_ChIP_Targets-Unnamed_1
Caption: Supplemental Material
Genes (139): PTPRU KRT18 ADAMTSL2 APLP2 TTC39A ERO1B DPP6 ZDHHC14 INSM1 CXCL14 SACK1H GNAO1 DNER DNAJC1 MUC20 GRP ANKRD37 GRM2 SYT13 FUT1 CALCB GFI1 CHGA TMEM45B KCNC1 SCG2 FOXA2 DLL4 ESPN CALML3 EPB41 ARL4A SLC35D3 ST14 NRXN1 SCGB1A1 TRIM3 ITGB1 RET NKX2-1 BIK PROM1 SEC14L1 TMEM80 KLC1 RTN1 RPH3AL RASD1 SERGEF SYT7 RPTOR LRP11 CER1 BAMBI FBXW7 PTPRN2 HS3ST6 ZNF706 TMEM184A FOXJ1 HES1 ASCL1 CXCR4 QSOX2 RAB17 PKIB KCNH2 CELF4 FAM174A BTBD17 RGS7 LFNG SOX1 LARGE2 PGBD5 CLIC6 WSCD1 MYCL BRSK2 GCA EXTL3 CDH1 LY6H ELMO1 CELF3 EFHD2 SMPD3 CADM1 DTX1 ST8SIA3 FGF14 WSB2 IGFBP5 KRT8 TBC1D8 MAP6 SYT1 MYO1D CRY1 INPPL1 SCG3 ALCAM PGS1 WFDC2 RAB3B KLHL41 SOX2 TOX3 MYO5B CLDN3 CACNA1A GOLGA7B JAG2 DLL3 NUCB2 SPINT2 WWC1 ETS2 MAP7 SMOC2 CEP112 DDC SKAP1 SNAP25 SHISA2 ID2 SHROOM3 HRH3 GADD45G NOL4 TOX ICA1 ABTB3 DMPK SELENOW FAAH RBPJ ATP2A3 TMEM181

Column: supp_gad.348295.121_Supplemental_Table_S2.xlsx-GSEA_GO_Bone_Development-GO_BONE_DEVELOPMENT
Caption: Supplemental Material
Genes (217): ACP5 AMER1 BBX NPR2 SLC10A7 VWA2 SCARA3 LTBP3 POR FGFR3 PTPRC SBDS CDX1 COMP TGFB3 FAT4 MATN4 RHOA COL20A1 COL6A2 NAB1 WASF2 TBXT RARB SP5 FAM20C TYROBP RFLNB ALPL XYLT1 MSX2 MMP14 MYOC INSIG1 SRC SPNS2 ANXA9 P3H1 PTPN6 DCHS1 STC1 GLG1 PAFAH1B1 MSX1 TRIP11 GH1 MIGA2 TNFSF11 THPO IFT80 TMEM38B COL6A3 NEUROG1 TRIM45 VIT CHAD RFLNA FGF8 COL27A1 LRRK1 THBS3 FBXW7 SERPINH1 CCN4 GJA1 WNT1 SPARC IFITM5 CSGALNACT1 AXIN2 COL14A1 PPIB SCX ATP6AP1 SLC9B2 PEX7 FOXC1 RUNX2 PIP4K2A SH2B3 SMPD3 LRP6 MMP13 SRD5A1 PDGFC FGF18 POC1A IFT172 SH3PXD2B INSIG2 GHRL COL12A1 SEMA4D SMAD5 GPR68 CHSY1 BGN PHEX PLS3 HOXA11 MPIG6B HAS2 TMEM119 FOXN3 CYP26B1 LRP5 NPPC SULF2 MMP16 COL6A1 ANXA2 LEP PHOSPHO1 ZFPM1 OSR2 GNAS KIT TEK FLI1 INPPL1 LTF PITX2 RGN TP53 ZNF385A COL2A1 BMPR2 COL13A1 FBN1 MATN3 TGFBR2 LRRC17 EPYC IHH DHRS3 PTGER4 PTPN11 HOXB4 BPNT2 ABI1 TRPV4 MEF2D MEIS1 ANKRD11 BMP4 BGLAP TAL1 LILRB1 SKI TFAP2A TAPT1 RYR1 DLX5 SHOX2 CCDC154 BMP6 SULF1 BMPR1B PAPSS2 MATN2 NOTCH2 FREM1 MEF2C ZMPSTE24 MED1 ANO6 NAB2 PTH ANXA6 FGF4 VWA1 CER1 SOX9 RAB23 LOX BMP2 VKORC1 DCANP1 TULP3 PLXNB1 DYM SFRP4 SLC38A10 RARA MBL2 COCH GLI3 PAPPA2 TWIST1 FGFR2 CLDN18 RANBP3L TTC9 EP300 MBTPS2 PRPSAP2 RARG RIPPLY2 COL7A1 CTC1 NSD2 FOXP1 GREM1 AKAP13 ENG CARM1 MEGF8 MCPH1 SRF TIFAB SIGLEC15 COL1A1 PAX1 ASXL1 IGF1 MATN1 SFRP2

Column: supp_gad.348295.121_Supplemental_Table_S2.xlsx-GSEA_GO_Neural_Crest_Cell_Diff-GO_Neural_Crest_Cell_Differentiation_MSigDb
Caption: Supplemental Material
Genes (75): LRP6 EDNRB RET SEMA3D GBX2 JAG1 MAPK3 SEMA5A SMO SEMA3E SMAD4 MAPK1 SFRP1 GDNF SEMA6D ERBB4 ISL1 MEF2C SEMA3A TWIST1 EDNRA ACVR1 HTR2B SEMA4B HES1 SEMA3G FRZB FGF19 PHACTR4 SEMA4A SEMA6B NRG1 WNT10A SEMA3C EFNB1 SEMA5B SEMA7A HAND2 LAMA5 NRP1 FOXC2 TBX1 EDN1 SEMA4D SEMA4F RDH10 CORO1C FOLR1 KITLG PHOX2B ZEB2 LEF1 SOX10 HIF1A CYP26C1 FOXC1 PITX2 NRTN SEMA6A SEMA4C OVOL2 SEMA3B SEMA4G SEMA6C ALDH1A2 GSC SOX9 BMPR1A SOX8 SNAI2 SEMA3F EDN3 SHH WNT8A SOX11

Column: supp_gad.348295.121_Supplemental_Table_S2.xlsx-GSEA_Mesenchymal_Stem_Signature-Mesenchymal_Stem_Cell_Signature
Caption: Supplemental Material
Genes (38): CTHRC1 PDGFA RAB3B TCN1 SESN2 CA12 PDGFRB HNF1B TMEM156 CTSK HBA2 LTBP3 KRT17 BEX5 COL6A1 GEM CCL2 BMP7 WNT9B PDGFRA SOX5 SIX2 FXYD3 THY1 MMP9 SOX9 REST EGR1 WNT3 FOS PAX8 FGR PAX2 PLAU TNC FZD1 COL6A2 SOX6
